Source: Rummagene, which extracts columns of genes from supplementary tables. Genes are given as human symbols even where the study used another organism, and not in the table's order.

Genes (381): ACAA2, ACADM, ACTN2, ADCY5, ADGRL2, ADI1, AGL, AGT, AHNAK, AIG1, ANKMY2, ANKRD30BL, ANO5, AOPEP, AP2A2, APAF1, ARCN1, ARFGEF2, ARHGAP1, ARHGAP10, ARL10, ARL6IP5, ASCC3, ATAD1, ATP13A3, ATP1A2, ATP1B1, ATP6AP2, AZIN1, BICD1, BNIP3, BTG2, BZW2, C16orf95, CACNA1C, CACNA1D, CACNA2D3, CACTIN, CALR, CANX, CAP2, CAPZB, CASQ2, CAST, CAV1, CAVIN1, CCDC80, CCDC91, CCN2, CCT8, CD164, CD36, CD81, CDC50A, CDH11, CDS2, CEP72, CHLSN, CILP, CLIC4, CLUH, CMYA5, COL15A1, COL27A1, COL4A2, COL6A1, COL6A2, COL6A3, COXFA4, CPAMD8, CPEB3, CPEB4, CREB5, CRIM1, CSRP3, CTNNA1, CTNNA3, CTSA, CTSB, CTSD, CXADR, CXXC5, CYP2J2, DAG1, DBI, DCTN5, DDOST, DDX17, DES, DGKB, DIO2, DLC1, DMD, DPP10, DPY19L2, DST, DUSP8, EEF2, EIF1, EMCN, EOGT, EPAS1, EPHA6, EPHX1, EPS15, ERGIC1, ESYT2, ETFDH, FAM120A, FAT1, FBXO32, FBXO34, FERMT2, FGF12, FHIP2A, FHL2, FHOD3, FMN1, FMO5, FOS, FOXP2, FYTTD1, GAB1, GASK1B, GDI1, GFOD1, GFRA1, GIPC2, GJA1, GNPTAB, GOT1, GOT2, GPHN, GPNMB, GPX3, GRID1, GSN, GYS1, H1-2, H2AZ2, HADH, HADHB, HEG1, HIPK2, HLA-A, HLA-B, HMBOX1, HMGB2, HNRNPH1, HNRNPL, HSPB7, HYOU1, IER3, IFI16, IMMT, IRS2, ISCU, ITGA7, ITGB1, ITM2B, ITPR1, JCAD, KLHL24, KLHL31, KPNB1, LAMA2, LAP3, LAPTM4B, LBH, LCLAT1, LDB3, LGALS3, LHFPL6, LIFR, LPL, LURAP1L, MACF1, MAN2A1, MAP3K20, MARCHF1, MARCHF7, MBNL1, MCL1, MDH2, MED23, METAP2, MFGE8, MFN2, MLIP, MMADHC, MPHOSPH8, MPRIP, MSRB3, MT-ATP6, MT-ATP8, MT-CO1, MT-CO3, MT-CYB, MT-ND1, MT-ND2, MT-ND4, MT-ND5, MT-ND6, MTPN, MTURN, MTUS1, MTX2, MYBPC3, MYH11, MYH9, MYO18B, MYOM1, MYOM2, MYOZ2, MYPN, MYRIP, NAA35, NACA, NCEH1, NCOR1, NDUFS2, NDUFV2, NEBL, NEK7, NES, NEXN, NFIA, NPLOC4, NPPB, NRAP, NRP1, NTM, OAZ1, OXA1L, OXCT1, PAFAH1B1, PAFAH1B2, PAIP2B, PALLD, PAM, PARN, PARP1, PCBP3, PCGF6, PCM1, PDCD4, PDE4DIP, PDHX, PDK4, PDLIM5, PERM1, PFKP, PHF10, PHTF2, PIK3CB, PLCB1, PLEKHA1, PLIN4, PLK2, PLN, PNRC2, POLR2C, POSTN, POU2F2, PPM1K, PPP1CB, PPP2R2B, PRDX5, PRKCE, PTGFRN, PTGIS, PTPRJ, PTPRN2, PUM2, PYGB, QKI, RAB23, RADIL, RALGAPA2, RANBP2, RASA1, RB1, RBM38, RFTN1, RGS5, RHOBTB1, RNF14, RPL17-C18orf32, RPL27A, RPL3, RPN1, RPS20, RRBP1, RTCB, RUNX1, RYR2, SACS, SAMD8, SCARA5, SCN2B, SCN5A, SDC2, SDHA, SEC22B, SERPINE2, SFRP1, SGCG, SH3RF3, SIAH2, SLC12A4, SLC30A1, SLC39A14, SLC8A1, SLCO5A1, SLMAP, SMAD6, SMYD1, SMYD2, SNURF, SORBS2, SORCS2, SPARC, SPDYA, SPTBN1, SRPX, ST3GAL1, STK38L, SVIL, SYNE2, SYNM, SYNPO2L, TAF1D, TAFA5, TASOR2, TBC1D4, TBX20, TECPR2, TECRL, TFG, TGM2, THBS1, THRAP3, TJP1, TLR4, TMED5, TMEM123, TMEM245, TMOD1, TNFRSF11B, TNNI3, TNNT2, TNS1, TPM1, TRAPPC9, TSC22D1, TSPEAR, TTN, TUBB, UBAC1, UBB, UNC45B, UNC5B, UQCRB, UQCRC1, UQCRC2, USP28, USP53, VIM, VWF, WDR1, WDR27, WDR37, XIRP1, XIRP2, YWHAE, ZEB2, ZFAND5, ZFP36, ZFR, ZNF106, ZNF644
Column: supp_gkw640_nar-01541-h-2016-File009.xlsx-Table_S11_SNPs-Unnamed_14
Caption: SUPPLEMENTARY DATA

Paper: PMC5009757 (part 4 of 4)
